Source: Rummagene, which extracts columns of genes from supplementary tables. Genes are given as human symbols even where the study used another organism, and not in the table's order.

Genes (833): A2M, AAK1, AAMDC, AARS1, ABCE1, ACADSB, ACADVL, ACAT1, ACO1, ACO2, ACOT1, ACSF2, ACSS1, ACTL6A, ACTN1, ACTN4, ACTR1A, ACTR1B, ACTR2, ACTR3, ADA, ADH1A, AFG3L2, AGR2, AHCY, AHCYL1, AHNAK, AIF1, AIFM1, AIMP1, AK1, AK2, AK3, AKR1A1, AKR1B10, AKR7A2, AKR7L, ALDH18A1, ALDH1A1, ALDH1B1, ALDH1L2, ALDH2, ALDH3A1, ALDH3A2, ALDH6A1, ALDH7A1, ALDH9A1, ALDOA, ALDOB, AMBP, ANP32A, ANP32B, ANXA1, ANXA10, ANXA11, ANXA2, ANXA3, ANXA4, ANXA5, ANXA6, AP2A1, AP2B1, AP3B1, AP3D1, AP5M1, APEX1, APOA1, APOB, APOL1, APOL2, AQP4, ARCN1, ARF6, ARHGDIA, ARHGDIB, ARHGEF37, ARPC1A, ARPC3, ARPC5, ASL, ASPN, ASS1, ATAD3A, ATP1A1, ATP1B1, ATP4A, ATP5F1A, ATP5F1D, ATP5PB, ATP5PD, ATP5PF, ATP5PO, BANF1, BCAP31, BCAS1, BCAT2, BCKDHA, BCKDHB, BCKDK, BCL2L14, BROX, BSG, BST2, BZW1, BZW2, C1QBP, C3, C4B, C5, CA2, CA5B, CA9, CACYBP, CALD1, CALM1, CALR, CALU, CAMP, CAND1, CANX, CAP1, CAPRIN1, CAPZA1, CAPZB, CARS1, CARS2, CAST, CAVIN1, CBFB, CBR4, CBX3, CCAR2, CCDC25, CCDC47, CCT5, CCT7, CCT8, CD2AP, CD53, CD74, CD9, CDC37, CDC42, CDK5RAP3, CES1, CFB, CFL1, CHD3, CHERP, CHL1, CHMP2A, CHP1, CISD1, CKAP4, CKAP5, CKB, CKM, CLIC4, CLIC6, CLINT1, CLTA, CLTC, CLU, CMBL, CMPK1, COL12A1, COL14A1, COL18A1, COL1A1, COL1A2, COL3A1, COL6A3, COPA, COPB1, COPG1, CORO1C, COTL1, COX4I1, COX5A, COX6C, CP, CPPED1, CPS1, CPT1A, CRYAB, CS, CSDE1, CSRP1, CSTA, CSTB, CTNNA1, CTNND1, CTSC, CTSZ, CTTN, CUTA, CYFIP1, DAG1, DARS1, DCN, DCP2, DCPH1, DCTN1, DCUN1D1, DDRGK1, DDX19A, DDX39A, DDX60, DERA, DES, DGLUCY, DGUOK, DHRS2, DHRS7, DHX29, DHX9, DIAPH1, DIAPH2, DIP2B, DLAT, DLD, DLST, DMD, DNAJA2, DNAJC1, DNAJC10, DNAJC3, DNAJC5, DNM3, DOLK, DPP3, DSC2, DSG2, DSP, DSTN, DTNB, DTX3L, DYNC1H1, DYNC1I2, DYNC1LI1, ECH1, ECI1, ECI2, EEF1B2, EEF1G, EEF2, EFHD2, EHD1, EIF2S2, EIF2S3B, EIF3A, EIF3C, EIF3H, EIF3L, EIF4A1, EIF4A2, EIF4A3, EIF4B, EIF4G1, EIF5A2, EIF5AL1, ELOB, EML4, ENAH, ENO1, EPCAM, EPHX1, EPRS1, ERGIC3, ERP29, ESYT1, EVL, EXOC7, EZR, F13A1, FA2H, FABP4, FABP5, FAHD1, FAHD2A, FAM162A, FAM81B, FBL, FBN1, FBP1, FDPS, FERMT3, FGA, FGG, FKBP10, FLNA, FLNB, FLNC, FMNL1, FMNL2, FN1, FN3K, FTL, FUBP1, FUBP3, FXR1, G3BP2, G6PD, GALE, GALK1, GALNT2, GALNT7, GANAB, GATD3, GBP1, GBP2, GCN1, GDI1, GDI2, GDPD3, GIMAP4, GLG1, GLOD4, GLUD1, GMDS, GNAI1, GOLGB1, GOLM1, GOLM2, GOLPH3, GORASP1, GOT2, GPAA1, GRIPAP1, GRK3, GRPEL1, GSDMB, GSK3B, GSPT1, GSTK1, GSTM2, GSTM3, GSTM4, GSTO1, GSTT1, H1-2, H3C15, H4C1, HABP2, HADH, HADHA, HAL, HDGF, HEBP1, HIBADH, HIBCH, HLA-A, HMGB2, HMGN2, HMGN4, HNRNPA1, HNRNPA2B1, HNRNPA3, HNRNPAB, HNRNPC, HNRNPH3, HNRNPK, HNRNPM, HNRNPU, HNRNPUL1, HNRNPUL2, HOOK1, HP, HPCAL1, HPR, HRG, HSD17B10, HSD17B12, HSDL2, HSP90AA1, HSP90AB1, HSP90B1, HSPA1A, HSPA1L, HSPA2, HSPA4, HSPA5, HSPA8, HSPA9, HSPB1, HSPD1, HSPE1, HSPH1, HTATIP2, HUWE1, HYOU1, IAH1, IARS1, IARS2, IDH1, IDH2, IDI1, IFI16, IGF2R, IL18, ILF3, INF2, INPP5K, IQGAP1, IRAG1, ITGA1, ITGB1, JUP, KANK2, KHDRBS1, KHSRP, KIF5B, KPNB1, KRT18, KTN1, LACTB, LAMA3, LAMB1, LAMC1, LAP3, LASP1, LCP1, LDHA, LDHB, LEMD2, LETM1, LMAN1, LMNA, LMNB1, LMNB2, LMOD1, LONP1, LRBA, LRPAP1, LRPPRC, LRRC59, LTF, LUM, LY75, MAGOH, MAN2A1, MANF, MAOA, MAP2K1, MAP2K2, MCAM, MCCC1, MCCC2, MCFD2, MCM4, MCU, MDH1, MDH2, MECR, MESD, MFAP5, MIA3, MLEC, MMP9, MRPL46, MRPS25, MSN, MTDH, MUC6, MVP, MYDGF, MYH10, MYH11, MYH14, MYH9, MYL12A, MYL6, MYO18A, MYO1C, MYO6, MYOF, MZB1, NAGK, NARS1, NARS2, NCBP1, NCKAP1, NDRG1, NDUFA10, NDUFA5, NDUFA6, NDUFA8, NDUFB10, NDUFB11, NDUFB8, NDUFC2, NDUFS1, NDUFS3, NDUFS6, NDUFV1, NHERF1, NHLRC2, NIBAN2, NID2, NIPSNAP2, NNT, NONO, NPEPPS, NPM1, NQO1, NSF, NUCB1, NUCB2, NUCLEOLIN, NUDC, NUDT21, NUDT5, NUMA1, NUP155, OAS2, OLA1, OLFM4, OMA1, OPA1, OPTN, ORM2, OSBP, OTC, P4HA1, P4HB, PA2G4, PAFAH1B1, PAICS, PAPSS1, PARK7, PARP1, PAWR, PBDC1, PCBD2, PCCB, PCMT1, PCYOX1L, PCYT1A, PDCD6, PDCD6IP, PDHA1, PDIA2, PDIA3, PDIA4, PDIA5, PDIA6, PDXK, PEF1, PEPD, PEX13, PFKL, PGA5, PGD, PGK1, PGM1, PGM2, PGM5, PGRMC2, PHB1, PIGR, PIN1, PITPNB, PKM, PKP2, PLAA, PLEC, PLGRKT, PLIN3, PLOD3, PLS3, PMFBP1, PNMA5, PNPO, PNPT1, POP4, POR, POSTN, PPA1, PPA2, PPFIBP2, PPIA, PPIF, PPL, PPOX, PPP1R12A, PPP1R12C, PPP3R1, PRDX1, PRDX3, PRKACA, PRKACB, PRKCSH, PRKCZ, PRKG1, PRMT1, PRORP, PRPF19, PRPSAP1, PSMA4, PSMA5, PSMC1, PSMC2, PSMC3, PSMC4, PSMC6, PSMD12, PSMD13, PSMD14, PSMD2, PSMD6, PSME2, PTCD3, PTGR1, PTMA, PTPA, PTPRC, RAB10, RAB1B, RAB27A, RAB2A, RAC1, RAD50, RBBP7, RBMX, RBP4, RCC2, RDX, RGS9, RHOA, ROCK1, RPA1, RPGRIP1, RPL10A, RPL12, RPL17, RPL24, RPL26, RPL3, RPL5, RPL6, RPLP2, RPN1, RPS10, RPS15, RPS18, RPS2, RPS20, RPS23, RPS25, RPS6KA2, RPS9, RPSA, RRBP1, RRP9, RTKN, RTN4IP1, RUVBL1, RWDD1, S100A10, S100A13, S100A2, S100A6, S100A9, S100P, SAA2, SAMD9L, SAMM50, SART3, SBDS, SCARB2, SCIN, SCP2, SCRN1, SDC4, SDHA, SDHB, SEC22B, SEC23IP, SEC24D, SEC31A, SEC63, SEPTIN7, SERBP1, SERPINA1, SERPINB1, SERPINB5, SERPINB6, SERPINC1, SF3A3, SF3B1, SFN, SFPQ, SH2D4A, SH3BP1, SH3GL1, SKP1, SLC12A2, SLC16A1, SLC25A13, SLC25A24, SLC25A3, SLC25A6, SLC39A7, SLMAP, SMAP1, SMARCA5, SMARCC2, SMC1A, SMC3, SNAP29, SND1, SNRNP200, SOD1, SOD2, SORD, SPAG9, SPARC, SPATS2L, SPCS2, SPTA1, SPTAN1, SPTB, SPTBN1, SQOR, SRP14, SRP68, SRPRA, SRRT, SRSF1, SRSF9, SSB, SSR3, STAM2, STAT1, STAT3, STIP1, STMN1, STT3B, STX4, STXBP2, STXBP3, SUB1, SUCLA2, SUCLG2, SUGT1, SULT1C2, SUN1, SYAP1, SYNE2, SYNPO2, TAGLN, TAGLN2, TALDO1, TBCA, TBL2, TECR, TES, TF, TGM2, THRAP3, TICRR, TIMM44, TKT, TLN1, TM9SF3, TM9SF4, TMED10, TMED4, TMED9, TMEM126A, TMEM165, TMOD3, TMSB4X, TMX3, TNC, TNPO2, TNS1, TNXB, TP53I3, TPM1, TPM3, TPM4, TPP2, TPR, TRAFD1, TRAPPC9, TRIP11, TSG101, TSNAX, TTC38, TTR, TUBA1A, TUFM, TXN, TXNDC12, TXNL1, TXNRD2, UBA2, UBA52, UBA6, UBQLN1, UBXN4, UCHL3, UFC1, UFD1, UGGT1, UMPS, UPF1, UQCRB, UQCRQ, USO1, USP14, USP5, VAPB, VARS1, VCL, VCP, VILL, VIM, VPS13C, VPS35, WARS1, WDR12, XPO1, XRCC5, XRCC6, YARS1, YWHAE, YWHAQ, YWHAZ, ZMPSTE24, ZNF319, ZZEF1
Column: srep42053-s5.xls-Ksucc_quantification_summary-Unnamed_5
Caption: Supplementary Table 4

Genes (37): ACTN1, ACTN4, ALDH18A1, ANXA6, ARF6, CALD1, CAPZB, CKAP4, COL6A3, DERA, DYNC1H1, EEF1G, EPCAM, EZR, FLNA, GBP1, HSP90AB1, HSP90B1, HSPA5, MYH11, NDUFC2, OAS2, PARK7, PCMT1, POR, PRKACA, RPN1, RPS9, SFN, STAT1, TAGLN, TF, TGM2, TUFM, TXNL1, VCL, VIM
Column: srep42053-s5.xls-Differentially_expressed_Ksucc-Gene_names
Caption: Supplementary Table 4

Genes (81): ACSL5, ACTN1, AGL, ALDOA, AP2B1, AP2M1, CD44, CKAP5, CNOT1, COPS7B, CUL1, CUL2, CUL3, DDB1, DDX3X, DPYSL2, EEF1B2, EFTUD2, EHD1, EIF3H, EIF4A3, ETF1, FBL, FLNC, GALM, GPS1, GRB2, HK3, HSP90AA1, HSP90AB1, HSPA8, HSPG2, HSPH1, IMPDH2, ITGAM, LAMA2, LAMA5, LAMB2, LYZ, MCM7, NAT10, NECAP2, NID1, NUCLEOLIN, NUP160, PABPC1, PAICS, PFAS, PFKP, PGM1, POLR2B, PRKG1, PRPF6, PRPF8, PSMA1, PSMB7, PSMC2, PSMD11, PSMD9, PSPC1, RANGAP1, RCC2, RPS7, RRP9, SFPQ, SHMT2, SMARCA5, SMC3, SNTB1, SRC, SUN2, TES, TJP2, TLN1, TLN2, TNPO1, TOP2B, TWF1, UBQLN2, UTRN, YWHAZ
Column: srep42053-s4.xls-Up-regulated_network-node1
Caption: Supplementary Table 3

Genes (87): ABCE1, ACTN4, ADRM1, AHSA1, ALDOA, ALDOC, AP2M1, ATIC, CAD, CCAR1, CDC37, COPS3, COPS7B, CPT1A, CSE1L, CUL1, CUL3, DDB1, EHD2, EHD4, EIF4A3, ELOC, EPS15L1, FBL, GALK1, GALM, GRB2, HK3, HSP90AA1, HSP90AB1, HSPA8, HSPH1, HUWE1, ITGA1, ITGB2, LAMA5, LAMB1, LAMB2, LAMC2, LMNB1, LTF, MAPK14, MCM6, MMP9, NID1, NID2, NME1, NME3, NONO, NSUN2, NUCLEOLIN, NUP160, NUP98, PABPC1, PDLIM1, PFAS, PHPT1, PLOD3, POLR2B, PPP5C, PRPF6, PRPF8, PSMA1, PSMA3, PSMB7, PSMC2, PSMD11, PTGES3, PYGB, RANGAP1, RCC2, RPS5, RPS7, RRP9, SEC24D, SGTA, SMARCC2, SMC1A, SMC3, SRC, SYNE2, TAOK1, TJP1, UPF1, USP9X, UTRN, VASP
Column: srep42053-s4.xls-Up-regulated_network-node2
Caption: Supplementary Table 3

Genes (124): A2M, ACADVL, ACAT1, ACTR2, AGT, AKR1B1, AKR1B10, ALB, ALDH1A3, ALDH3A2, ALDH4A1, ALDH9A1, AP1G1, APCS, APOA2, APOA4, ATP1B1, ATP5F1A, ATP5MG, ATP5PD, C6, C7, CA2, CAMK2D, CDC42, CFH, CFL1, CLINT1, COPA, COPG1, CYP2S1, DDOST, DLST, ECHS1, EIF3J, EIF4A1, EIF4A2, EPRS1, F2, FH, FN1, GANAB, GBF1, GFPT1, GOT2, GPX1, GSTA1, GSTK1, HADH, HADHA, HADHB, HBB, HBD, HK1, HK2, HNRNPA2B1, HNRNPA3, HNRNPC, HNRNPD, HNRNPH1, HNRNPK, HP, HSP90B1, HSPA5, LARS1, LDHA, MATR3, MDH1, MRPL24, MYO1C, NDUFA13, NDUFA6, NDUFA8, NDUFB10, NDUFB11, NDUFS4, NDUFV1, OAT, PAFAH1B1, PARP1, PCNA, PDIA3, PLG, PPA2, PRDX6, PSMA2, PSMC6, PSMD3, PSMD6, RACK1, RAP1A, RELA, RPL28, RPL7, RPLP0, RPLP2, RPN1, RPN2, RPS12, RPS15A, RPS20, RPS27A, RPS28, RPS4X, RPSA, S100A10, SEC61B, SERPINA1, SERPINC1, SKP1, SND1, SOD1, SPCS2, SRP68, SRPRB, SSH3, SSR1, SUCLA2, TF, TUFM, TXNDC12, UQCRB, XRCC5, XRCC6
Column: srep42053-s4.xls-Down-regulated_network-node1
Caption: Supplementary Table 3

Genes (126): ACADVL, ACAT1, ACO2, ADAM10, AKR1A1, AKR1B1, ALB, ALDH1A1, ALDH1A3, ALDH3A2, ALDH4A1, ALDH9A1, AMBP, ANXA2, AP1G1, APOA1, ARHGAP1, ARPC3, ATP1A1, ATP5F1A, ATP5F1B, ATP5MG, ATP5PD, C3, C9, CALM2, CAMK2D, CDC42, CDH1, CFL1, CLTC, CLU, COPA, COPE, COPG1, COX4I1, CYP2S1, DDOST, DLST, ECHS1, ECI1, EIF3J, EIF4A1, EIF4A2, EPB41L1, EPRS1, F2, FGB, FH, FN1, GFPT1, GOT2, GSTM3, HADHA, HADHB, HBA2, HBB, HIBADH, HK2, HNRNPA2B1, HNRNPC, HNRNPD, HNRNPH1, HNRNPK, HRG, HSP90B1, IQGAP2, LDHB, MLEC, MRPL24, MYO1C, NARS1, NDUFA6, NDUFA8, NDUFA9, NDUFB10, NDUFB11, NDUFS4, NDUFV1, OGDH, OXCT1, PABPN1, PAFAH1B1, PARP1, PCNA, PDIA3, PDIA6, PFN1, PLG, PPIB, PRDX1, PRKAR2A, PSMA2, PSMD3, PSMD6, PSMD8, RACK1, RANBP2, RPL28, RPL7, RPLP0, RPLP2, RPN1, RPN2, RPS12, RPS15A, RPS20, RPS27A, RPS4X, RPSA, SDHA, SEC61B, SKP1, SLC25A5, SLC4A1, SOD1, SORD, SPCS2, SRP68, SRPRB, SSR1, TMEM214, TUFM, TXNDC12, UQCRB, XRCC6
Column: srep42053-s4.xls-Down-regulated_network-node2
Caption: Supplementary Table 3

Genes (53): AFAP1, AFF3, ANKRD44, ATF7IP, ATOSA, C2orf81, C3orf38, CD48, CFDP1, COL4A3, DNAH17, DTNB, FAM174B, FOXP4, FRMD3, GINS4, GOSR2, GPRC5D, HAND2, HECW2, HOXA10, HS2ST1, ITGA6, KCNQ5, MAP7, MEF2C, MIA2, NTM, NUP107, OSTN, PAX5, PCED1B, PRKAG3, RASSF8, RBM38, RFPL1, RHEX, SACS, SMIM5, SPARC, SRRM4, SYT10, TET1, THSD7A, THTPA, TMED7-TICAM2, TMEM184A, TNKS2, TOX, TPT1, VNN2, VPS37B, ZEB2
Column: srep42053-s7.xls-Co-expression-targeted_gene
Caption: Supplementary Table 6

Genes (19): ALDH18A1, ANXA6, CALD1, COL6A3, DYNC1H1, EEF1G, EPCAM, FLNA, GBP1, HSP90AB1, HSP90B1, MYH11, OAS2, POR, SFN, STAT1, TAGLN, TXNL1, VCL
Column: srep42053.nxml--Gene_Name
Caption: chosen for downstream analyses (see top ten differentially up- and down-regulated Ksucc sites in **Table 1**)  Top ten differentially up- and down-regulated lysine succinylation sitesSTAT1EPCAMSFNOAS2GBP1ALDH18A1POREEF1GHSP90AB1CALD1DYNC1H1ANXA6TXNL1FLNACOL6A3TAGLNVCLHSP90B1MYH11

Paper: PMC5292683
